Paper: PMC13785181
Gene lists read by software from the paper's tables and supplementary files (Rummagene). Names were converted to human gene symbols, whatever the organism studied; row order is not kept.

Column: v1.xml-Table_3-Unnamed_0
Genes (7): ARX CDX2 ISL1 OTP PAX8 PDX1 SATB2
